Paper: PMC3656157
Source: Rummagene, which extracts columns of genes from supplementary tables. Genes are given as human symbols even where the study used another organism, and not in the table's order.

Column: pgen.1003502.s011.docx-0-Gene
Caption: Indeed, at an FDR 0.05 (corresponding to p<2.3e-7) only 17 probes (in 17 genes) (**Table S1**)  Information on the 17 probes that have a significant (p<1e-4) common family effect. Variance components h2 and d2 were estimated using equation [1] (main text) and f2 using model [3] (main text).(DOCX)  Click here for additional data file
Genes (15): ATRN, CALHM5, CCDC33, CNTN5, DNAL1, GKN2, ITIH1, OTC, RGPD5, SLC6A1, TAMALIN, TCP10L, TFAP2A, TMPRSS13, TPX2

Column: pgen.1003502.s012.docx-0-Primary_Probes
Caption: variance of the conditionally correlated probe (Details of conditionally correlated probes are given in **Table S2**)  Primary and their conditionally correlated probes. is the variance explained by the eSNP. P-values from the association of the eSNP with conditionally correlated probes are given, with significant associations (multiple testing corrected for using a Bonferroni adjustment) denoted with *. To further demonstrate a genetic causal link between probes, the eSNP from the primary probe was included as a linear covariate in the family based analysis (model [1]). Heritability estimated from this model is conditional on the eSNP genotypes; is the difference in compared to the model not including the eSNP represents the proportion of accounted for by the eSNP for the conditionally correlated probes.(DOCX)  Click here for additional data file
Genes (10): ATP13A1, ERAP2, GSTM1, HBG2, HLA-DRB1, IRF5, MED4, PAM, RPS26, ZSWIM7

Column: pgen.1003502.s012.docx-0-Conditionally_correlated_probes
Genes (74): ABHD14B, ACTN4, AGFG1, AMY2B, ARCN1, ARHGAP24, BRMS1L, CA1, CLCN5, CRLF2, DCAF7, DOK1, DYNC1H1, EHD1, EIF4E3, ENTR1, ERAP1, FBXO11, FBXO5, FCRL4, GSTM2, H3C2, HELT, HLA-DRB3, HSPD1, IRF1, JAG1, KANK3, KDELR1, LAD1, LST1, MAPK8IP3, MESP2, MIF, MLXIP, MRPL38, MRPS30, MSL2, MTR, NCOA1, NCOR2, NCSTN, NELL2, NR4A2, NUP88, OPRM1, OR10H3, PHF20, PIGM, PKDREJ, PPM1A, PPP2R1A, PTPN6, QTRT1, RAB20, RAB23, RALGPS1, RAP1GDS1, RIPK1, RORA, SARM1, SDR42E1, SIAH1, SLC25A19, SLCO4C1, SLF2, TIMM23, TMEM154, TNPO3, TOP1MT, ZNF385C, ZNF436, ZNFX1, ZSWIM3
